Paper: PMC4149201
Gene lists read by software from the paper's tables and supplementary files (Rummagene). Names were converted to human gene symbols, whatever the organism studied; row order is not kept.

Column: 40478_2014_76_MOESM3_ESM.pdf-1-CDC42
Genes (82): DYNC1H1, GAPDH, FLOT2, GLUD1, DBN1, CFL1, GNAZ, GNAQ, GNG3, DNAJC5, DPP10, CNTN1, CPNE4, CTNNA2, GNB1, CISD1, ENO1, CTNNB1, CTNND2, CSRP1, COX5A, DNM1, GLUL, CLTB, CYC1, GNA11, COX6C, FLOT1, DPP6, COX6B1, DPYSL2, GNAI2, CEND1, CPNE6, CYFIP2, GPRIN1, DLAT, COX5B, GAP43, ERC2, EEF1A2, GNG7, CS, GPM6B, GPM6A, DLG2, GNA13, GNAO1, GDA, ENO2, FH, CDH2, EPHA4, GRIA2, DLG3, GPD2, GOT2, CLTC, GJA1, GRIA1, GPI, DLG4, COX4I1, EPB41L2, GDI1, CNP, GRM2, GNG2, GOT1, EPB41L1, CYCS, DLGAP3, CNTNAP1, EEF1A1, GABRB3, GRIN2B, GRIN1, CKB, CRMP1, GNAS, DLST, GRIA3

Column: 40478_2014_76_MOESM3_ESM.pdf-2-GRM3
Genes (84): HSPA9, MDH1, NLGN2, NFASC, MTCH2, IMMT, NDUFB10, IDH3A, LINGO1, NIPSNAP1, IGSF8, NDUFB9, NLGN3, PLPPR4, KCNAB2, LRP1, MAPK1, HOMER1, OPA1, L1CAM, NEFL, LGI1, INA, NDUFB7, NDUFA5, MAP6, NPTN, HADHA, NDUFA9, OLFM1, HAPLN1, NDUFS2, NDUFS3, GSTM5, NSF, NCAM2, MYO5A, NDUFB5, NDUFC2, NDUFA10, MPP2, NCAN, HRAS, LDHA, HSP90AB1, OMG, MAP1A, MINK1, HSPE1, HSP90B1, NCDN, MYH10, NDUFA12, GRM5, LSAMP, NEFM, NDUFV1, ICAM5, HSPA8, MAP2, MAOA, NAPG, HK1, IQSEC2, HSPA5, NDUFB8, IDH3G, NAPB, NCAM1, MAP1B, NRCAM, NDUFS6, MYL12B, NCKAP1, NEGR1, LDHB, HADHB, HSP90AA1, SCN2A, NPTX1, NDUFS1, COXFA4, MDH2, NDUFS7

Column: 40478_2014_76_MOESM3_ESM.pdf-3-PACSIN1
Genes (83): SCAMP1, PKP4, SPTAN1, RAB3A, PRNP, SEPTIN3, SEPTIN5, RAB1A, RAB7A, PALM, PLP1, RAP2B, PFN2, PPP3R1, PRRT2, SEPTIN7, RAB10, SLC17A7, RPH3A, SLC6A11, SLC8A1, SLC25A12, SLC25A4, RHOA, SLC25A22, SDHA, SEPTIN8, SNAP91, RAB35, SLC12A5, RTN1, RAB14, PYGB, PFKM, PPP2R1A, SDHB, SLC1A2, PPIA, PCDH1, PCSK1N, PCLO, SFXN3, PDIA3, RAB1B, RALA, PGRMC1, SLC2A1, SLC3A2, PDHB, RAC1, RAB3C, PDHA1, SLC25A3, SLC1A3, PKM, PPP3CA, PHB1, PRKAR2B, SFXN5, RAB2A, SAMM50, PLXNA4, SCAI, PRKACA, PLEC, PRDX1, SH3GL2, PRKCB, SLC4A4, PRDX6, SNCB, SFXN1, SLC25A11, RHOB, SCN2A, SNAP25, SLC6A1, PGAM1, PHB2, SLC25A5, SLC2A3, PRKCG, SOD2

Column: 40478_2014_76_MOESM3_ESM.pdf-4-SPTBN1
Genes (37): VCP, SV2A, SV2B, SYNJ1, UCHL1, YWHAE, STXBP1, YWHAQ, UQCRC1, STX1A, UQCRFS1, SYP, TKT, VDAC1, TUBB3, VDAC2, TPI1, SYNPR, SYN2, SRCIN1, VDAC3, YWHAZ, UQCRC2, YWHAB, STX1B, TTYH1, VSNL1, YWHAG, UQCRB, SUCLG1, SYT1, TOMM70, TNR, TPPP, THY1, SYN1, YWHAH
